Paper: PMC4009997
Source: Rummagene, which extracts columns of genes from supplementary tables. Genes are given as human symbols even where the study used another organism, and not in the table's order.

Column: v1.xml-Table_1-Genes
Genes (5): PDK1 PGK1 HK2 SLC2A1 PKM
